Paper: PMC11296419
Source: Rummagene, which extracts columns of genes from supplementary tables. Genes are given as human symbols even where the study used another organism, and not in the table's order.

Column: medi-103-e39045.nxml-Table_1-Gene
Genes (16): BBS9, CDK8, CYLD, FAP, FAT2, FGFR4, GRIN2A, HGF, INHBA, LRP1B, NOTCH1, NOTCH4, SETD2, SMARCA4, TSC2, WWP1
